Paper: PMC8390372
Gene lists read by software from the paper's tables and supplementary files (Rummagene). Names were converted to human gene symbols, whatever the organism studied; row order is not kept.

Column: 41559_2021_1511_MOESM6_ESM.xlsx-Fig3ef_VariantFrequencyDynamics-Population; 41559_2021_1511_MOESM14_ESM.xlsx-ExtDatFig7_VariantFrequencies_C-Population
Genes (9): ACKR2, C5, C6, F3, F7, F8, MAB21L3, MSH5, TWF1
